Paper: PMC3947852
Source: Rummagene, which extracts columns of genes from supplementary tables. Genes are given as human symbols even where the study used another organism, and not in the table's order.

Column: v1.xml-Table_2-Unnamed_0
Genes (5): ACAN, ADAMTS5, COL2A1, MMP13, SOX9
